Paper: PMC12054220 (part 1 of 2)
Source: Rummagene, which extracts columns of genes from supplementary tables. Genes are given as human symbols even where the study used another organism, and not in the table's order.

Column: 40164_2025_659_MOESM1_ESM.docx-0-Gene
Genes (33): ACTN4, AMMECR1, ARHGEF26, ATP2B4, BCL11A, BRIP1, CADM1, DPP6, FASTKD2, FLVCR1, HMGB1, HNRNPA0, IGHMBP2, INTS6L, KPNB1, LACTB, MYO9A, NEDD9, NFIA, NFIC, PLAG1, PSMA7, PSMB2, RDH11, RGS16, RORA, RPL27, SLC35E3, SUPT20HL2, SYNC, TICAM1, TRIM13, TRIM56

Column: 40164_2025_659_MOESM3_ESM.xlsx-Only_NonBone-Elements_only_in_NonBone
Genes (600): ABCC11, ABCC3, ACAN, ACP1, ACTR10, ADA2, ADAM11, ADAMTSL3, ADAP2, ADGB, ADRA1D, AGAP2, AIDA, AKAP12, AKAP4, ALAD, ALDH3B1, AMER2, ANKRD31, ANOS1, AP1AR, APAF1, AQP12A, ARHGAP25, ARHGAP39, ARHGEF19, ARLN, ARMC1, ARMC8, ARMCX3, ARMCX4, ARPP19, ATOSB, ATP11C, ATP5MC3, ATXN7L3, AXIN2, AZI2, BBS9, BCAR3, BCO1, BEX5, BLTP3B, BRD2, BRINP3, BTNL2, C10orf67, CABP7, CACNA1D, CACNA1S, CAMK1D, CAND1, CANX, CASKIN1, CBX2, CCDC25, CCDC85A, CCL20, CCNA2, CD300E, CD33, CD34, CD37, CD40, CD99L2, CDC42BPB, CDCA4, CDH18, CDH20, CDH3, CDH7, CDH8, CDK6, CDKAL1, CDKL4, CDON, CENPE, CEP126, CEP350, CFAP119, CFAP54, CFTR, CHD1, CHERP, CHN2, CHRNE, CHST6, CHSY3, CLDN14, CLEC18B, CNTD1, CNTF, CNTNAP5, COG8, COL2A1, COL4A2, COL5A3, COL6A6, COLQ, COPA, CORO2A, CPED1, CRIP1, CRLF3, CRLS1, CSMD1, CSNK1E, CTCFL, CTDP1, CTH, CTNNBL1, CTU1, CXCL2, CXXC1, CYBA, CYP4F12, DCAF15, DCLK1, DENND5B, DHX33, DIP2A, DISC1, DLEC1, DLG2, DLGAP2, DNAJC10, DNAJC18, DNAJC5B, DPY19L3, DSEL, DUOX2, DUOXA1, DUSP2, DUSP4, E2F2, ECH1, ECT2, EDARADD, EEFSEC, EFNA1, EHMT2, EIF4G1, EIF5B, ELP2, EML5, EMSY, ENPP3, ENPP4, ENTPD4, EPB41L5, EPHA6, EPOR, EPSTI1, ERBIN, ERP44, ESPL1, ESYT1, ETV6, EXOC4, EXOC8, EZH1, F2R, FADS2, FAM107B, FAM110D, FAM120A, FAM194C, FAM222A, FANCM, FBXO40, FBXO48, FHIP2B, FIGNL2, FLI1, FNDC3A, FNDC9, FOLR2, FOXK1, FOXN2, FOXP2, FOXS1, FRMPD3, FRS2, FSTL3, FUOM, FYB2, FZD10, G3BP1, GALNT7, GCA, GCSAM, GLB1L3, GLRX2, GLS, GMPR2, GNB5, GOLGA3, GOLGA8A, GPAT4, GPCPD1, GPR32, GPR37, GPR4, GRHPR, GRIN3A, GRM7, GSAP, GSE1, GTF3C2, HABP4, HACD4, HAPLN1, HCFC2, HECW2, HEXIM2, HORMAD2, HOXD8, HTR1E, HTR5A, HTRA3, IFRD2, IL23A, ILK, IMMP2L, INO80D, INPP4A, INPP5J, INTS14, IQCK, IQCN, IQGAP3, IRF3, ISCA2, ITGA1, ITIH6, ITPR3, IVD, JCAD, JUP, KCNH5, KCNMB2, KCNN2, KDELR2, KDSR, KHDRBS3, KLHL17, KLHL28, KLHL29, KLHL34, KLK1, KLRD1, KPNA5, KRABD2, KRAS, LAMP2, LCE1E, LCN1, LILRA6, LIMCH1, LIMK1, LIN7A, LNPEP, LNX1, LOC728743, LOXL3, LPCAT2, LRCOL1, LRFN1, LRMDA, LRR1, LRRC58, LRRK2, LRRN4, LTBR, LYRM4, MAFF, MAFG, MAGI1, MAK, MAP1B, MAP2K6, MAP4K3, MAP7, MAPK1IP1L, MAPKAP1, MARCHF6, MASP1, MBD4, MCM8, METTL15, MFN1, MGAT4A, MICAL1, MINDY1, MIPEP, MKRN2, MOCS3, MORN1, MRPL28, MRPS9, MRRF, MRTFB, MSL1, MTO1, MYB, MYCL, MYH11, MYO3B, MYO5B, MYOZ2, N4BP2, NAA16, NAA25, NAB2, NADK2, NAPRT, NAT10, NBPF6, NCBP2, NCKIPSD, NEURL1B, NEUROD1, NFE2L1, NFYA, NINL, NKX2-3, NLRC5, NLRP10, NOLC1, NOTCH2NLB, NPEPPS, NPHP4, NPHS1, NPR3, NPTN, NR1D2, NRP1, NRXN1, NSFL1C, NT5E, NTM, NTMT1, NTN1, NXPE3, NXPH1, OGN, OR11H1, OR1L8, OR4K1, OR52R1, OSBPL10, OSBPL3, OVGP1, PABIR3, PABPN1, PAIP2B, PALD1, PARP12, PAX7, PCDHA3, PCGF3, PCSK1, PDE4B, PDE4C, PDE4D, PDF, PDIA2, PDLIM5, PDXK, PEF1, PHF2, PHYHIP, PIGS, PIK3R1, PIP5K1B, PJA1, PKN3, PLCD3, PLEKHG1, PLRG1, PLXNA1, PLXNC1, PMS1, PNLIP, PNPLA7, POLK, POLQ, POU6F1, PPCDC, PPIL2, PRKAB2, PRKCB, PROZ, PRPF40B, PRR36, PSMD2, PUS7, PVR, PWP2, PXDN, PYURF, QTMAN, RAB27A, RAB6B, RAD21, RAI2, RALB, RAMP1, RASD2, RBKS, RBM44, RBSN, REEP5, REL, REXO1, RGPD4, RHBDF2, RHO, RIC8B, RIMS3, RMDN2, RMP64, RNF10, RNF13, RNF146, RNF149, RNF152, RNMT, RORB, RPGR, RPP30, RPS10-NUDT3, RRAGC, RSAD2, RSBN1, RUFY1, SART3, SCAF4, SCLT1, SCRT1, SCYL1, SEMA3B, SEMA6A, SERPINE1, SERTAD2, SESTD1, SEZ6L, SF3B3, SFTPA1, SHC3, SHF, SHKBP1, SHROOM3, SIGIRR, SIGLEC14, SLC24A1, SLC28A3, SLC29A3, SLC2A12, SLC35A2, SLC39A1, SLC43A2, SLC43A3, SLF2, SLFN5, SMARCA5, SMARCAD1, SMC1B, SMC6, SMCO2, SNCAIP, SNX2, SNX3, SOHLH1, SON, SP9, SPATC1, SPRY1, SPRY4, SPTLC1, SRD5A1, SSR1, SSRP1, SSTR3, SSUH2, ST3GAL6, STAMBPL1, STIP1, STK32C, STK36, STXBP5L, SUGCT, SURF4, SUZ12, SYK, SYNE1, SYT6, SYTL4, TACR3, TAF4B, TAFA4, TAGLN, TCP10L, TEAD1, TENT4A, TENT5A, TEP1, TEX15, TEX26, TGFB1I1, TGFBR2, THBS3, THTPA, TKFC, TLK2, TMCO4, TMEM101, TMEM147, TMEM200A, TMEM265, TMEM80, TMPRSS11B, TMPRSS15, TNIK, TNIP2, TNRC6A, TPST2, TRABD2A, TRDMT1, TRIM50, TRIM9, TRPM1, TRPV6, TSHZ3, TSLP, TTC27, TTC31, TTLL11, TTLL3, TTYH3, TXNDC17, UBA2, UBE2D3, UBE2K, UBE3A, UBE3B, UGCG, UNC5B, UPF2, UPP2, URGCP, USH1C, USP34, UST, VAC14, VASH2, VAT1, WDCP, WDFY2, WDR36, WHAMM, WNT7B, XIRP1, XIRP2, YIPF7, YTHDF3, ZBED11, ZBTB5, ZBTB8B, ZC3H4, ZDHHC24, ZMYM3, ZNF12, ZNF121, ZNF141, ZNF202, ZNF273, ZNF326, ZNF396, ZNF407, ZNF44, ZNF441, ZNF451, ZNF454, ZNF507, ZNF518B, ZNF544, ZNF592, ZNF594, ZNF607, ZNF615, ZNF699, ZNF704, ZNF71, ZNF714, ZNF75D, ZNF816, ZNF821, ZSCAN31, ZZZ3

Column: 40164_2025_659_MOESM3_ESM.xlsx-Both-Common_elements_in_Bone_NonBone
Genes (490): ABI2, ACOXL, ACTB, ACTR3C, ADAM10, ADAM12, ADAMTS4, ADAMTS7, ADGRB1, ADGRL1, AHI1, ALG10B, AMZ1, ANK3, ANKFN1, ANKRD26, ANO6, APC, APOOL, ARB2A, ARF6, ARHGAP32, ARHGAP45, ARHGEF15, ARHGEF6, ARID1B, ARID3A, ARSD, ATG10, ATM, ATN1, ATP5F1A, ATP8A2, ATXN1, AUTS2, BACH2, BAIAP2, BDH1, BMP15, BTBD9, C17orf107, C1QTNF7, C1orf56, C2CD2L, C8orf34, CACNA1A, CACNG3, CALM1, CAMK2B, CAMKK2, CCDC102B, CCNH, CCSER1, CD47, CD59, CDC42SE1, CDH11, CDS2, CEACAM20, CEBPZOS, CELF4, CELF5, CEP170, CEP250, CEP295, CFL1, CHL1, CHLSN, CHRM3, CHRNB3, CHST12, CLPTM1L, CLSPN, CMIP, CNOT12, CNOT6L, CNTRL, COL27A1, COL4A6, COXFA4, CPEB1, CPEB3, CPM, CPSF2, CREBBP, CRK, CSMD3, CTC1, CTNNB1, CXCL14, CYP7B1, DCAF10, DCP2, DHFR, DHTKD1, DICER1, DIS3, DLC1, DNASE1, DPH5, DSP, DUSP10, DYNC1H1, EBF1, ECHDC2, EFCAB14, EFNA4, EGR1, EI24, EIF3M, ELAVL3, ELAVL4, ELFN2, EMC10, EMP2, EMX2, EN1, ENOX1, EPB41L4A, ERBB3, ERICH3, ERICH6, EXOSC6, EYA1, EYS, FAM184B, FAM20A, FAM241A, FANCB, FAT3, FBLN7, FBN1, FBN2, FBXL17, FBXL18, FBXL22, FBXO33, FEM1A, FGF18, FHOD3, FLRT2, FMNL3, FOXI2, FOXN3, FOXP1, FSHR, FTL, GABRA5, GABRB1, GAS7, GATAD1, GLIPR1, GPATCH2L, GPATCH8, GPM6A, GPR155, GPR19, GPR82, GPR85, GRAMD2A, GREM1, GRIA3, GRM3, GRM4, GTSE1, HAAO, HCCS, HCN2, HEATR5A, HEBP2, HNRNPH1, HOMEZ, HOOK3, HS3ST1, IFIT5, IGF1, IGF2, IGF2BP1, IL17REL, IL1RAPL1, INHBA, IRF2BPL, IRS2, ITPR1, JADE1, JARID2, KAT5, KBTBD6, KCNB1, KCNC1, KCNJ3, KCNMA1, KCP, KDM2A, KIAA0930, KIAA1958, KIF1A, KIF3B, KPNA4, KRI1, KSR2, KY, LARP4B, LCMT2, LCOR, LDB3, LDLRAD4, LHX4, LIMS4, LIPG, LIPK, LMOD3, LONRF3, LPAR4, LRCH2, LRFN2, LRIG2, LRP1B, LRRC28, LRRC69, LRRFIP1, MAF, MAGEA10, MANEA, MAP2K5, MAP4K4, MAPKBP1, MARK2, MARK3, MAST4, MAVS, MBD5, MBNL1, MBNL3, MCC, MDGA1, MDGA2, MDM4, ME2, MECP2, MED28, MEIS1, METTL16, MFAP3L, MFGE8, MGAT4C, MICAL2, MINAR2, MINK1, MIOX, MIX23, MKI67, MKNK1, MNMIP1, MON1B, MRPS12, MSH2, MSX1, MTHFSD, MTIF3, MUC2, MUSK, MXD4, MYL6, MYO10, NAV2, NBEA, NCOA2, NCOR1, NDST2, NEB, NEDD4L, NEK4, NEUROD2, NFATC2, NFATC3, NFIB, NGRN, NHERF1, NHSL1, NICOL1, NKAP, NLGN1, NLGN2, NOC3L, NOP2, NOVA2, NPAS3, NPR2, NRAP, NRG4, NRK, NRSN2, NUDT4, OCM, ONECUT3, OSER1, OTUD5, PACRG, PAFAH1B2, PAG1, PAK3, PALM3, PAQR3, PAX5, PCNX2, PCSK2, PCSK5, PDP2, PER2, PFKP, PGBD4, PGPEP1, PGR, PIAS2, PITPNM3, PKIG, PLA2R1, PLCE1, PLEKHA7, PLPBP, PNO1, POGZ, POLR2F, POU2F2, POU5F2, PPFIBP2, PPM1N, PPP1R15B, PPP2R1B, PPP6R3, PRELID2, PRKAG2, PRKCE, PRKCSH, PRRC2C, PSMD1, PTCHD4, PTEN, PTPRQ, PWWP2A, RAB12, RAB30, RAPSN, RASGRF1, RASGRP1, RBFOX3, RBPJ, RC3H2, RHOG, RHOQ, RIMBP2, RIPPLY3, RLN1, RNF144A, RNF8, ROR1, ROS1, RPL17, RPL22, RPL23, RPL35, RPL38, RPLP1, RPS11, RPS27, RPS6KA6, RREB1, RUNX3, RYBP, SACS, SAT1, SCYL3, SEMA3E, SENP2, SERF2, SERINC5, SET, SETMAR, SEZ6L2, SH3GL2, SHISA2, SIK3, SIX3, SKIDA1, SLC25A37, SLC2A9, SLC35F6, SLC36A1, SLC5A12, SLC66A1, SLITRK6, SLX4IP, SMAP1, SMIM10L1, SMS, SNRPD1, SNRPD2, SNTG1, SNX13, SNX18, SNX32, SOWAHB, SOX4, SPATA22, SPMIP6, SPOCD1, SPTBN2, SRPRB, SRSF6, SSTR2, ST3GAL1, STAG2, STMN2, STOML1, SYNPO2, SYS1, SYT13, TAOK1, TBC1D4, TBCE, TCF23, TCF4, TEAD3, TENM2, TESPA1, TET3, TF, TFEC, THEMIS2, TIGIT, TIMM50, TLR1, TMBIM6, TMEFF2, TMEM106B, TMEM185B, TMEM209, TMEM248, TMEM39A, TMEM41A, TMSB10, TMTC1, TNIP3, TNRC6B, TPCN1, TRANK1, TRIM33, TRMT10B, TRPS1, TSPAN14, TSPAN15, TTBK2, TTC28, TTN, TUSC3, UBASH3B, UNK, USP13, USP15, USP8, UVSSA, VCL, VPS35, WDR26, WDR27, WIPF2, YIPF4, ZBTB20, ZBTB4, ZC3H13, ZC3HAV1, ZDHHC15, ZDHHC22, ZFHX3, ZHX1, ZNF292, ZNF302, ZNF316, ZNF331, ZNF419, ZNF462, ZNF483, ZNF491, ZNF521, ZNF527, ZNF620, ZNF652, ZNF688, ZSCAN25

Column: 40164_2025_659_MOESM4_ESM.xlsx-Tmp_export_tabular-Name
Genes (1092): ABCC11, ABCC3, ABI2, ACAN, ACOXL, ACP1, ACTB, ACTR10, ACTR3C, ADA2, ADAM10, ADAM11, ADAM12, ADAMTS4, ADAMTS7, ADAMTSL3, ADAP2, ADGB, ADGRB1, ADGRL1, ADRA1D, AGAP2, AGO1, AGO3, AHI1, AIDA, AKAP12, AKAP4, ALAD, ALDH3B1, ALG10B, AMER2, AMZ1, ANK3, ANKFN1, ANKRD26, ANKRD31, ANO6, ANOS1, AP1AR, APAF1, APC, APOOL, AQP12A, ARB2A, ARF6, ARHGAP25, ARHGAP32, ARHGAP39, ARHGAP45, ARHGEF15, ARHGEF19, ARHGEF6, ARID1B, ARID3A, ARLN, ARMC1, ARMC8, ARMCX3, ARMCX4, ARPP19, ARSD, ATG10, ATM, ATN1, ATOSB, ATP11C, ATP5F1A, ATP5MC3, ATP8A2, ATXN1, ATXN7L3, AUTS2, AXIN2, AZI2, BACH2, BAIAP2, BBS9, BCAR3, BCO1, BDH1, BEX5, BLTP3B, BMP15, BRD2, BRINP3, BTBD9, BTNL2, C10orf67, C17orf107, C1QTNF7, C1orf56, C2CD2L, C8orf34, CABP7, CACNA1A, CACNA1D, CACNA1S, CACNG3, CALM1, CAMK1D, CAMK2B, CAMKK2, CAND1, CANX, CASKIN1, CBX2, CCDC102B, CCDC25, CCDC85A, CCL20, CCNA2, CCNH, CCSER1, CD300E, CD33, CD34, CD37, CD40, CD47, CD59, CD99L2, CDC42BPB, CDC42SE1, CDCA4, CDH11, CDH18, CDH20, CDH3, CDH7, CDH8, CDK6, CDKAL1, CDKL4, CDON, CDS2, CEACAM20, CEBPZOS, CELF4, CELF5, CENPE, CEP126, CEP170, CEP250, CEP295, CEP350, CFAP119, CFAP54, CFL1, CFTR, CHD1, CHERP, CHL1, CHLSN, CHN2, CHRM3, CHRNB3, CHRNE, CHST12, CHST6, CHSY3, CLDN14, CLEC18B, CLPTM1L, CLSPN, CMIP, CNOT12, CNOT6L, CNTD1, CNTF, CNTNAP5, CNTRL, COG8, COL27A1, COL2A1, COL4A2, COL4A6, COL5A3, COL6A6, COLQ, COPA, CORO2A, COXFA4, CPEB1, CPEB3, CPED1, CPM, CPSF2, CREBBP, CRIP1, CRK, CRLF3, CRLS1, CSMD1, CSMD3, CSNK1E, CTC1, CTCFL, CTDP1, CTH, CTNNB1, CTNNBL1, CTU1, CXCL14, CXCL2, CXXC1, CYBA, CYP4F12, CYP7B1, DCAF10, DCAF15, DCLK1, DCP2, DENND5B, DHFR, DHTKD1, DHX33, DICER1, DIP2A, DIS3, DISC1, DLC1, DLEC1, DLG2, DLGAP2, DNAJC10, DNAJC18, DNAJC5B, DNASE1, DPH5, DPY19L3, DSEL, DSP, DUOX2, DUOXA1, DUSP10, DUSP2, DUSP4, DYNC1H1, E2F2, EBF1, ECH1, ECHDC2, ECT2, EDARADD, EEFSEC, EFCAB14, EFNA1, EFNA4, EGR1, EHMT2, EI24, EIF3M, EIF4G1, EIF5B, ELAVL3, ELAVL4, ELFN2, ELP2, EMC10, EML5, EMP2, EMSY, EMX2, EN1, ENOX1, ENPP3, ENPP4, ENTPD4, EPB41L4A, EPB41L5, EPHA6, EPOR, EPSTI1, ERBB3, ERBIN, ERICH3, ERICH6, ERP44, ESPL1, ESYT1, ETV6, EXOC4, EXOC8, EXOSC6, EYA1, EYS, EZH1, F2R, FADS2, FAM107B, FAM110D, FAM120A, FAM184B, FAM194C, FAM20A, FAM222A, FAM241A, FANCB, FANCM, FAT3, FBLN7, FBN1, FBN2, FBXL17, FBXL18, FBXL22, FBXO33, FBXO40, FBXO48, FEM1A, FGF18, FHIP2B, FHOD3, FIGNL2, FLI1, FLRT2, FMNL3, FNDC3A, FNDC9, FOLR2, FOXI2, FOXK1, FOXN2, FOXN3, FOXP1, FOXP2, FOXS1, FRMPD3, FRS2, FSHR, FSTL3, FTL, FUOM, FYB2, FZD10, G3BP1, GABRA5, GABRB1, GALNT7, GAS7, GATAD1, GCA, GCSAM, GLB1L3, GLIPR1, GLRX2, GLS, GMPR2, GNB5, GOLGA3, GOLGA8A, GPAT4, GPATCH2L, GPATCH8, GPCPD1, GPM6A, GPR155, GPR19, GPR32, GPR37, GPR4, GPR82, GPR85, GRAMD2A, GREM1, GRHPR, GRIA3, GRIN3A, GRM3, GRM4, GRM7, GSAP, GSE1, GTF3C2, GTSE1, HAAO, HABP4, HACD4, HAPLN1, HCCS, HCFC2, HCN2, HEATR5A, HEBP2, HECW2, HEXIM2, HNRNPH1, HOMEZ, HOOK3, HORMAD2, HOXD8, HS3ST1, HTR1E, HTR5A, HTRA3, IFIT5, IFRD2, IGF1, IGF2, IGF2BP1, IL17REL, IL1RAPL1, IL23A, ILK, IMMP2L, INHBA, INO80D, INPP4A, INPP5J, INTS14, IQCK, IQCN, IQGAP3, IRF2BPL, IRF3, IRS2, ISCA2, ITGA1, ITIH6, ITPR1, ITPR3, IVD, JADE1, JARID2, JCAD, JUP, KAT5, KBTBD6, KCNB1, KCNC1, KCNH5, KCNJ3, KCNMA1, KCNMB2, KCNN2, KCP, KDELR2, KDM2A, KDSR, KHDRBS3, KIAA0930, KIAA1958, KIF1A, KIF3B, KLHL17, KLHL28, KLHL29, KLHL34, KLK1, KLRD1, KPNA4, KPNA5, KRABD2, KRAS, KRI1, KSR2, KY, LAMP2, LARP4B, LCE1E, LCMT2, LCN1, LCOR, LDB3, LDLRAD4, LHX4, LILRA6, LIMCH1, LIMK1, LIMS4, LIN7A, LIPG, LIPK, LMOD3, LNPEP, LNX1, LOC728743, LONRF3, LOXL3, LPAR4, LPCAT2, LRCH2, LRCOL1, LRFN1, LRFN2, LRIG2, LRMDA, LRP1B, LRR1, LRRC28, LRRC58, LRRC69, LRRFIP1, LRRK2, LRRN4, LTBR, LYRM4, MAF, MAFF, MAFG, MAGEA10, MAGI1, MAK, MANEA, MAP1B, MAP2K5, MAP2K6, MAP4K3, MAP4K4, MAP7, MAPK1IP1L, MAPKAP1, MAPKBP1, MARCHF6, MARK2, MARK3, MASP1, MAST4, MAVS, MBD4, MBD5, MBNL1, MBNL3, MCC, MCM8, MDGA1, MDGA2, MDM4, ME2, MECP2, MED28, MEIS1, METTL15, METTL16, MFAP3L, MFGE8, MFN1, MGAT4A, MGAT4C, MICAL1, MICAL2, MINAR2, MINDY1, MINK1, MIOX, MIPEP, MIX23, MKI67, MKNK1, MKRN2, MNMIP1, MOCS3, MON1B, MORN1, MRPL28, MRPS12, MRPS9, MRRF, MRTFB, MSH2, MSL1, MSX1, MTHFSD, MTIF3, MTO1, MUC2, MUSK, MXD4, MYB, MYCL, MYH11, MYL6, MYO10, MYO3B, MYO5B, MYOZ2, N4BP2, NAA16, NAA25, NAB2, NADK2, NAPRT, NAT10, NAV2, NBEA, NBPF6, NCBP2, NCKIPSD, NCOA2, NCOR1, NDST2, NEB, NEDD4L, NEK4, NEURL1B, NEUROD1, NEUROD2, NFATC2, NFATC3, NFE2L1, NFIB, NFYA, NGRN, NHERF1, NHSL1, NICOL1, NINL, NKAP, NKX2-3, NLGN1, NLGN2, NLRC5, NLRP10, NOC3L, NOLC1, NOP2, NOTCH2NLB, NOVA2, NPAS3, NPEPPS, NPHP4, NPHS1, NPR2, NPR3, NPTN, NR1D2, NRAP, NRG4, NRK, NRP1, NRSN2, NRXN1, NSFL1C, NT5E, NTM, NTMT1, NTN1, NUDT4, NXPE3, NXPH1, OCM, OGN, ONECUT3, OR11H1, OR1L8, OR4K1, OR52R1, OSBPL10, OSBPL3, OSER1, OTUD5, OVGP1, PABIR3, PABPN1, PACRG, PAFAH1B2, PAG1, PAIP2B, PAK3, PALD1, PALM3, PAQR3, PARP12, PAX5, PAX7, PCDHA3, PCGF3, PCNX2, PCSK1, PCSK2, PCSK5, PDE4B, PDE4C, PDE4D, PDF, PDIA2, PDLIM5, PDP2, PDXK, PEF1, PER2, PFKP, PGBD4, PGPEP1, PGR, PHF2, PHYHIP, PIAS2, PIGS, PIK3R1, PIP5K1B, PITPNM3, PJA1, PKIG, PKN3, PLA2R1, PLCD3, PLCE1, PLEKHA7, PLEKHG1, PLPBP, PLRG1, PLXNA1, PLXNC1, PMS1, PNLIP, PNO1, PNPLA7, POGZ, POLK, POLQ, POLR2F, POU2F2, POU5F2, POU6F1, PPCDC, PPFIBP2, PPIL2, PPM1N, PPP1R15B, PPP2R1B, PPP6R3, PRELID2, PRKAB2, PRKAG2, PRKCB, PRKCE, PRKCSH, PROZ, PRPF40B, PRR36, PRRC2C, PSMD1, PSMD2, PTCHD4, PTEN, PTPRQ, PUS7, PVR, PWP2, PWWP2A, PXDN, PYURF, QTMAN, RAB12, RAB27A, RAB30, RAB6B, RAD21, RAI2, RALB, RAMP1, RAPSN, RASD2, RASGRF1, RASGRP1, RBFOX3, RBKS, RBM44, RBPJ, RBSN, RC3H2, REEP5, REL, REXO1, RGPD4, RHBDF2, RHO, RHOG, RHOQ, RIC8B, RIMBP2, RIMS3, RIPPLY3, RLN1, RMDN2, RMP64, RNF10, RNF13, RNF144A, RNF146, RNF149, RNF152, RNF8, RNMT, ROR1, RORB, ROS1, RPGR, RPL17, RPL22, RPL23, RPL35, RPL38, RPLP1, RPP30, RPS10-NUDT3, RPS11, RPS27, RPS6KA6, RRAGC, RREB1, RSAD2, RSBN1, RUFY1, RUNX3, RYBP, SACS, SART3, SAT1, SCAF4, SCLT1, SCRT1, SCYL1, SCYL3, SEMA3B, SEMA3E, SEMA6A, SENP2, SERF2, SERINC5, SERPINE1, SERTAD2, SESTD1, SET, SETMAR, SEZ6L, SEZ6L2, SF3B3, SFTPA1, SH3GL2, SHC3, SHF, SHISA2, SHKBP1, SHROOM3, SIGIRR, SIGLEC14, SIK3, SIX3, SKIDA1, SLC24A1, SLC25A37, SLC28A3, SLC29A3, SLC2A12, SLC2A9, SLC35A2, SLC35F6, SLC36A1, SLC39A1, SLC43A2, SLC43A3, SLC5A12, SLC66A1, SLF2, SLFN5, SLITRK6, SLX4IP, SMAP1, SMARCA5, SMARCAD1, SMC1B, SMC6, SMCO2, SMIM10L1, SMS, SNCAIP, SNRPD1, SNRPD2, SNTG1, SNX13, SNX18, SNX2, SNX3, SNX32, SOHLH1, SON, SOWAHB, SOX4, SP9, SPATA22, SPATC1, SPMIP6, SPOCD1, SPRY1, SPRY4, SPTBN2, SPTLC1, SRD5A1, SRPRB, SRSF6, SSR1, SSRP1, SSTR2, SSTR3, SSUH2, ST3GAL1, ST3GAL6, STAG2, STAMBPL1, STIP1, STK32C, STK36, STMN2, STOML1, STXBP5L, SUGCT, SURF4, SUZ12, SYK, SYNE1, SYNPO2, SYS1, SYT13, SYT6, SYTL4, TACR3, TAF4B, TAFA4, TAGLN, TAOK1, TBC1D4, TBCE, TCF23, TCF4, TCP10L, TEAD1, TEAD3, TENM2, TENT4A, TENT5A, TEP1, TESPA1, TET3, TEX15, TEX26, TF, TFEC, TGFB1I1, TGFBR2, THBS3, THEMIS2, THTPA, TIGIT, TIMM50, TKFC, TLK2, TLR1, TMBIM6, TMCO4, TMEFF2, TMEM101, TMEM106B, TMEM147, TMEM185B, TMEM200A, TMEM209, TMEM248, TMEM265, TMEM39A, TMEM41A, TMEM80, TMPRSS11B, TMPRSS15, TMSB10, TMTC1, TNIK, TNIP2, TNIP3, TNRC6A, TNRC6B, TPCN1, TPST2, TRABD2A, TRANK1, TRDMT1, TRIM33, TRIM50, TRIM9, TRMT10B, TRPM1, TRPS1, TRPV6, TSHZ3, TSLP, TSPAN14, TSPAN15, TTBK2, TTC27, TTC28, TTC31, TTLL11, TTLL3, TTN, TTYH3, TUSC3, TXNDC17, UBA2, UBASH3B, UBE2D3, UBE2K, UBE3A, UBE3B, UGCG, UNC5B, UNK, UPF2, UPP2, URGCP, USH1C, USP13, USP15, USP34, USP8, UST, UVSSA, VAC14, VASH2, VAT1, VCL, VPS35, WDCP, WDFY2, WDR26, WDR27, WDR36, WHAMM, WIPF2, WNT7B, XIRP1, XIRP2, YIPF4, YIPF7, YTHDF3, ZBED11, ZBTB20, ZBTB4, ZBTB5, ZBTB8B, ZC3H13, ZC3H4, ZC3HAV1, ZDHHC15, ZDHHC22, ZDHHC24, ZFHX3, ZHX1, ZMYM3, ZNF12, ZNF121, ZNF141, ZNF202, ZNF273, ZNF292, ZNF302, ZNF316, ZNF326, ZNF331, ZNF396, ZNF407, ZNF419, ZNF44, ZNF441, ZNF451, ZNF454, ZNF462, ZNF483, ZNF491, ZNF507, ZNF518B, ZNF521, ZNF527, ZNF544, ZNF592, ZNF594, ZNF607, ZNF615, ZNF620, ZNF652, ZNF688, ZNF699, ZNF704, ZNF71, ZNF714, ZNF75D, ZNF816, ZNF821, ZSCAN25, ZSCAN31, ZZZ3

Column: 40164_2025_659_MOESM4_ESM.xlsx-Tmp_export_tabular-HGNC
Genes (1091): ABCC11, ABCC3, ABI2, ACAN, ACOXL, ACP1, ACTB, ACTR10, ACTR3C, ADA2, ADAM10, ADAM11, ADAM12, ADAMTS4, ADAMTS7, ADAMTSL3, ADAP2, ADGB, ADGRB1, ADGRL1, ADRA1D, AGAP2, AGO1, AGO3, AHI1, AIDA, AKAP12, AKAP4, ALAD, ALDH3B1, ALG10B, AMER2, AMZ1, ANK3, ANKFN1, ANKRD26, ANKRD31, ANO6, ANOS1, AP1AR, APAF1, APC, APOOL, AQP12A, ARB2A, ARF6, ARHGAP25, ARHGAP32, ARHGAP39, ARHGAP45, ARHGEF15, ARHGEF19, ARHGEF6, ARID1B, ARID3A, ARLN, ARMC1, ARMC8, ARMCX3, ARMCX4, ARPP19, ARSD, ATG10, ATM, ATN1, ATOSB, ATP11C, ATP5F1A, ATP5MC3, ATP8A2, ATXN1, ATXN7L3, AUTS2, AXIN2, AZI2, BACH2, BAIAP2, BBS9, BCAR3, BCO1, BDH1, BEX5, BLTP3B, BMP15, BRD2, BRINP3, BTBD9, BTNL2, C10orf67, C17orf107, C1QTNF7, C1orf56, C2CD2L, C8orf34, CABP7, CACNA1A, CACNA1D, CACNA1S, CACNG3, CALM1, CAMK1D, CAMK2B, CAMKK2, CAND1, CANX, CASKIN1, CBX2, CCDC102B, CCDC25, CCDC85A, CCL20, CCNA2, CCNH, CCSER1, CD300E, CD33, CD34, CD37, CD40, CD47, CD59, CD99L2, CDC42BPB, CDC42SE1, CDCA4, CDH11, CDH18, CDH20, CDH3, CDH7, CDH8, CDK6, CDKAL1, CDKL4, CDON, CDS2, CEACAM20, CEBPZOS, CELF4, CELF5, CENPE, CEP126, CEP170, CEP250, CEP295, CEP350, CFAP119, CFAP54, CFL1, CFTR, CHD1, CHERP, CHL1, CHLSN, CHN2, CHRM3, CHRNB3, CHRNE, CHST12, CHST6, CHSY3, CLDN14, CLEC18B, CLPTM1L, CLSPN, CMIP, CNOT12, CNOT6L, CNTD1, CNTF, CNTNAP5, CNTRL, COG8, COL27A1, COL2A1, COL4A2, COL4A6, COL5A3, COL6A6, COLQ, COPA, CORO2A, COXFA4, CPEB1, CPEB3, CPED1, CPM, CPSF2, CREBBP, CRIP1, CRK, CRLF3, CRLS1, CSMD1, CSMD3, CSNK1E, CTC1, CTCFL, CTDP1, CTH, CTNNB1, CTNNBL1, CTU1, CXCL14, CXCL2, CXXC1, CYBA, CYP4F12, CYP7B1, DCAF10, DCAF15, DCLK1, DCP2, DENND5B, DHFR, DHTKD1, DHX33, DICER1, DIP2A, DIS3, DISC1, DLC1, DLEC1, DLG2, DLGAP2, DNAJC10, DNAJC18, DNAJC5B, DNASE1, DPH5, DPY19L3, DSEL, DSP, DUOX2, DUOXA1, DUSP10, DUSP2, DUSP4, DYNC1H1, E2F2, EBF1, ECH1, ECHDC2, ECT2, EDARADD, EEFSEC, EFCAB14, EFNA1, EFNA4, EGR1, EHMT2, EI24, EIF3M, EIF4G1, EIF5B, ELAVL3, ELAVL4, ELFN2, ELP2, EMC10, EML5, EMP2, EMSY, EMX2, EN1, ENOX1, ENPP3, ENPP4, ENTPD4, EPB41L4A, EPB41L5, EPHA6, EPOR, EPSTI1, ERBB3, ERBIN, ERICH3, ERICH6, ERP44, ESPL1, ESYT1, ETV6, EXOC4, EXOC8, EXOSC6, EYA1, EYS, EZH1, F2R, FADS2, FAM107B, FAM110D, FAM120A, FAM184B, FAM194C, FAM20A, FAM222A, FAM241A, FANCB, FANCM, FAT3, FBLN7, FBN1, FBN2, FBXL17, FBXL18, FBXL22, FBXO33, FBXO40, FBXO48, FEM1A, FGF18, FHIP2B, FHOD3, FIGNL2, FLI1, FLRT2, FMNL3, FNDC3A, FNDC9, FOLR2, FOXI2, FOXK1, FOXN2, FOXN3, FOXP1, FOXP2, FOXS1, FRMPD3, FRS2, FSHR, FSTL3, FTL, FUOM, FYB2, FZD10, G3BP1, GABRA5, GABRB1, GALNT7, GAS7, GATAD1, GCA, GCSAM, GLB1L3, GLIPR1, GLRX2, GLS, GMPR2, GNB5, GOLGA3, GOLGA8A, GPAT4, GPATCH2L, GPATCH8, GPCPD1, GPM6A, GPR155, GPR19, GPR32, GPR37, GPR4, GPR82, GPR85, GRAMD2A, GREM1, GRHPR, GRIA3, GRIN3A, GRM3, GRM4, GRM7, GSAP, GSE1, GTF3C2, GTSE1, HAAO, HABP4, HACD4, HAPLN1, HCCS, HCFC2, HCN2, HEATR5A, HEBP2, HECW2, HEXIM2, HNRNPH1, HOMEZ, HOOK3, HORMAD2, HOXD8, HS3ST1, HTR1E, HTR5A, HTRA3, IFIT5, IFRD2, IGF1, IGF2, IGF2BP1, IL17REL, IL1RAPL1, IL23A, ILK, IMMP2L, INHBA, INO80D, INPP4A, INPP5J, INTS14, IQCK, IQCN, IQGAP3, IRF2BPL, IRF3, IRS2, ISCA2, ITGA1, ITIH6, ITPR1, ITPR3, IVD, JADE1, JARID2, JCAD, JUP, KAT5, KBTBD6, KCNB1, KCNC1, KCNH5, KCNJ3, KCNMA1, KCNMB2, KCNN2, KCP, KDELR2, KDM2A, KDSR, KHDRBS3, KIAA0930, KIAA1958, KIF1A, KIF3B, KLHL17, KLHL28, KLHL29, KLHL34, KLK1, KLRD1, KPNA4, KPNA5, KRABD2, KRAS, KRI1, KSR2, KY, LAMP2, LARP4B, LCE1E, LCMT2, LCN1, LCOR, LDB3, LDLRAD4, LHX4, LILRA6, LIMCH1, LIMK1, LIMS4, LIN7A, LIPG, LIPK, LMOD3, LNPEP, LNX1, LONRF3, LOXL3, LPAR4, LPCAT2, LRCH2, LRCOL1, LRFN1, LRFN2, LRIG2, LRMDA, LRP1B, LRR1, LRRC28, LRRC58, LRRC69, LRRFIP1, LRRK2, LRRN4, LTBR, LYRM4, MAF, MAFF, MAFG, MAGEA10, MAGI1, MAK, MANEA, MAP1B, MAP2K5, MAP2K6, MAP4K3, MAP4K4, MAP7, MAPK1IP1L, MAPKAP1, MAPKBP1, MARCHF6, MARK2, MARK3, MASP1, MAST4, MAVS, MBD4, MBD5, MBNL1, MBNL3, MCC, MCM8, MDGA1, MDGA2, MDM4, ME2, MECP2, MED28, MEIS1, METTL15, METTL16, MFAP3L, MFGE8, MFN1, MGAT4A, MGAT4C, MICAL1, MINAR2, MINDY1, MINK1, MIOX, MIPEP, MIX23, MKI67, MKNK1, MKRN2, MNMIP1, MOCS3, MON1B, MORN1, MRPL28, MRPS12, MRPS9, MRRF, MRTFB, MSH2, MSL1, MSX1, MTHFSD, MTIF3, MTO1, MUC2, MUSK, MXD4, MYB, MYCL, MYH11, MYL6, MYO10, MYO3B, MYO5B, MYOZ2, N4BP2, NAA16, NAA25, NAB2, NADK2, NAPRT, NAT10, NAV2, NBEA, NBPF6, NCBP2, NCKIPSD, NCOA2, NCOR1, NDST2, NEB, NEDD4L, NEK4, NEURL1B, NEUROD1, NEUROD2, NFATC2, NFATC3, NFE2L1, NFIB, NFYA, NGRN, NHERF1, NHSL1, NICOL1, NINL, NKAP, NKX2-3, NLGN1, NLGN2, NLRC5, NLRP10, NOC3L, NOLC1, NOP2, NOTCH2NLB, NOVA2, NPAS3, NPEPPS, NPHP4, NPHS1, NPR2, NPR3, NPTN, NR1D2, NRAP, NRG4, NRK, NRP1, NRSN2, NRXN1, NSFL1C, NT5E, NTM, NTMT1, NTN1, NUDT4, NXPE3, NXPH1, OCM, OGN, ONECUT3, OR11H1, OR1L8, OR4K1, OR52R1, OSBPL10, OSBPL3, OSER1, OTUD5, OVGP1, PABIR3, PABPN1, PACRG, PAFAH1B2, PAG1, PAIP2B, PAK3, PALD1, PALM3, PAQR3, PARP12, PAX5, PAX7, PCDHA3, PCGF3, PCNX2, PCSK1, PCSK2, PCSK5, PDE4B, PDE4C, PDE4D, PDF, PDIA2, PDLIM5, PDP2, PDXK, PEF1, PER2, PFKP, PGBD4, PGPEP1, PGR, PHF2, PHYHIP, PIAS2, PIGS, PIK3R1, PIP5K1B, PITPNM3, PJA1, PKIG, PKN3, PLA2R1, PLCD3, PLCE1, PLEKHA7, PLEKHG1, PLPBP, PLRG1, PLXNA1, PLXNC1, PMS1, PNLIP, PNO1, PNPLA7, POGZ, POLK, POLQ, POLR2F, POU2F2, POU5F2, POU6F1, PPCDC, PPFIBP2, PPIL2, PPM1N, PPP1R15B, PPP2R1B, PPP6R3, PRELID2, PRKAB2, PRKAG2, PRKCB, PRKCE, PRKCSH, PROZ, PRPF40B, PRR36, PRRC2C, PSMD1, PSMD2, PTCHD4, PTEN, PTPRQ, PUS7, PVR, PWP2, PWWP2A, PXDN, PYURF, QTMAN, RAB12, RAB27A, RAB30, RAB6B, RAD21, RAI2, RALB, RAMP1, RAPSN, RASD2, RASGRF1, RASGRP1, RBFOX3, RBKS, RBM44, RBPJ, RBSN, RC3H2, REEP5, REL, REXO1, RGPD4, RHBDF2, RHO, RHOG, RHOQ, RIC8B, RIMBP2, RIMS3, RIPPLY3, RLN1, RMDN2, RMP64, RNF10, RNF13, RNF144A, RNF146, RNF149, RNF152, RNF8, RNMT, ROR1, RORB, ROS1, RPGR, RPL17, RPL22, RPL23, RPL35, RPL38, RPLP1, RPP30, RPS10-NUDT3, RPS11, RPS27, RPS6KA6, RRAGC, RREB1, RSAD2, RSBN1, RUFY1, RUNX3, RYBP, SACS, SART3, SAT1, SCAF4, SCLT1, SCRT1, SCYL1, SCYL3, SEMA3B, SEMA3E, SEMA6A, SENP2, SERF2, SERINC5, SERPINE1, SERTAD2, SESTD1, SET, SETMAR, SEZ6L, SEZ6L2, SF3B3, SFTPA1, SH3GL2, SHC3, SHF, SHISA2, SHKBP1, SHROOM3, SIGIRR, SIGLEC14, SIK3, SIX3, SKIDA1, SLC24A1, SLC25A37, SLC28A3, SLC29A3, SLC2A12, SLC2A9, SLC35A2, SLC35F6, SLC36A1, SLC39A1, SLC43A2, SLC43A3, SLC5A12, SLC66A1, SLF2, SLFN5, SLITRK6, SLX4IP, SMAP1, SMARCA5, SMARCAD1, SMC1B, SMC6, SMCO2, SMIM10L1, SMS, SNCAIP, SNRPD1, SNRPD2, SNTG1, SNX13, SNX18, SNX2, SNX3, SNX32, SOHLH1, SON, SOWAHB, SOX4, SP9, SPATA22, SPATC1, SPMIP6, SPOCD1, SPRY1, SPRY4, SPTBN2, SPTLC1, SRD5A1, SRPRB, SRSF6, SSR1, SSRP1, SSTR2, SSTR3, SSUH2, ST3GAL1, ST3GAL6, STAG2, STAMBPL1, STIP1, STK32C, STK36, STMN2, STOML1, STXBP5L, SUGCT, SURF4, SUZ12, SYK, SYNE1, SYNPO2, SYS1, SYT13, SYT6, SYTL4, TACR3, TAF4B, TAFA4, TAGLN, TAOK1, TBC1D4, TBCE, TCF23, TCF4, TCP10L, TEAD1, TEAD3, TENM2, TENT4A, TENT5A, TEP1, TESPA1, TET3, TEX15, TEX26, TF, TFEC, TGFB1I1, TGFBR2, THBS3, THEMIS2, THTPA, TIGIT, TIMM50, TKFC, TLK2, TLR1, TMBIM6, TMCO4, TMEFF2, TMEM101, TMEM106B, TMEM147, TMEM185B, TMEM200A, TMEM209, TMEM248, TMEM265, TMEM39A, TMEM41A, TMEM80, TMPRSS11B, TMPRSS15, TMSB10, TMTC1, TNIK, TNIP2, TNIP3, TNRC6A, TNRC6B, TPCN1, TPST2, TRABD2A, TRANK1, TRDMT1, TRIM33, TRIM50, TRIM9, TRMT10B, TRPM1, TRPS1, TRPV6, TSHZ3, TSLP, TSPAN14, TSPAN15, TTBK2, TTC27, TTC28, TTC31, TTLL11, TTLL3, TTN, TTYH3, TUSC3, TXNDC17, UBA2, UBASH3B, UBE2D3, UBE2K, UBE3A, UBE3B, UGCG, UNC5B, UNK, UPF2, UPP2, URGCP, USH1C, USP13, USP15, USP34, USP8, UST, UVSSA, VAC14, VASH2, VAT1, VCL, VPS35, WDCP, WDFY2, WDR26, WDR27, WDR36, WHAMM, WIPF2, WNT7B, XIRP1, XIRP2, YIPF4, YIPF7, YTHDF3, ZBED1, ZBED11, ZBTB20, ZBTB4, ZBTB5, ZBTB8B, ZC3H13, ZC3H4, ZC3HAV1, ZDHHC15, ZDHHC22, ZDHHC24, ZFHX3, ZHX1, ZMYM3, ZNF12, ZNF121, ZNF141, ZNF202, ZNF273, ZNF292, ZNF302, ZNF316, ZNF326, ZNF331, ZNF396, ZNF407, ZNF419, ZNF44, ZNF441, ZNF451, ZNF454, ZNF462, ZNF483, ZNF491, ZNF507, ZNF518B, ZNF521, ZNF527, ZNF544, ZNF592, ZNF594, ZNF607, ZNF615, ZNF620, ZNF652, ZNF688, ZNF699, ZNF704, ZNF71, ZNF714, ZNF75D, ZNF816, ZNF821, ZSCAN25, ZSCAN31, ZZZ3
